Paper: PMC6914696
Source: Rummagene, which extracts columns of genes from supplementary tables. Genes are given as human symbols even where the study used another organism, and not in the table's order.

Column: Table_5.XLSX-hyper_DMR-symbol
Caption: twins were very similar, only a small percentage of promoter existed difference (348/27967, 1.24%, **Table S5**)  Click here for additional data file
Genes (260): A1BG ABR ACSL4 ADISSP AHRR AKAP14 AKT3 ALDH1A3 ARHGAP39 ARHGAP4 ARHGAP45 ARID2 ARID5B ARL16 ATAD3A ATP2B3 BCAP31 BCL11B BCOR BCORL1 BGN BRI3 C5orf52 CACNG8 CARM1 CCDC106 CCDC127 CCND1 CCNE1 CCR4 CDH1 CDH23 CDK18 CDKN1C CEBPA CEBPB CENPB CFAP161 CFAP61 CHD3 CHST7 CILP2 CNTNAP3B COL18A1 COMP COX7B2 CREBBP CRISPLD2 CTDP1 DCAF8L1 DENND1A DGKQ DIP2A DLL1 DNAAF6 E2F6 EDDM3A EEF2KMT EFNA1 EFNB1 EGFR EGLN3 EHD2 EIF2S2 ERBB4 ESR1 FAM131A FAM50B FANCB FCGR1A FCSK FGF13 FGF19 FGFR3 FKBP6 FLNA FLT1 FLT3 FLT4 FOXK1 FTSJ1 FXR1 G6PD GABRR1 GATA3 GATD3 GDF7 GET1 GNAS GPC3 GPR101 GPRASP1 HCCS HESX1 HMGB3 HOXA4 HOXB3 HS6ST1 IDH2 IFFO1 IFITM3 IL13RA1 IL21R INPP5F IRX2 IRX3 JADE3 KCNF1 KCNJ12 KDR KIF26B KLHL15 KMT2B LANCL2 LAPTM5 LMO1 LONRF3 LPAR1 LSP1 MAP2K2 MAP2K4 MAP3K15 MAX MBNL3 MCTP2 MED26 MED28 MLH1 MMEL1 MMP21 MN1 MOV10L1 MPP1 MTSS2 MUTYH MXI1 MYCL MYCN MYO18B NAA60 NANOS2 NBN NDN NEURL1B NF2 NFKBIA NGEF NKAP NKX2-2 NKX2-3 NKX2-4 NOL4L NRROS NUCLEOLIN NUDT11 OR2V2 OTUD5 PAX5 PCDH7 PCDHGC3 PDE6B PDK2 PITRM1 PKD1 PKD2 PLEC PLIN5 PLP2 PLS3 PLXNA3 PNCK POLE PPP1R37 PPP1R3F PQBP1 PRDM1 PRKACA PRMT2 PRPS1 PRR23C PTCH1 PTGER1 QKI RAI2 RBM10 REPS2 RGPD3 RIBC2 RICTOR RIMBP2 ROR2 RPGR RPS6KA2 RTP5 RUNX3 SAMHD1 SARDH SCN1B SETD2 SETDB1 SGK1 SHC2 SKIDA1 SLC10A3 SLC12A7 SLC25A53 SLC9A7 SMIM10L2A SNAPC2 SNRPN SOX21 SOX3 SRC TAB2 TAF8 TBC1D25 TBC1D3H TBCA TBCD TCEA2 TFCP2L1 TGFBR2 TMEM98 TMLHE TMPRSS2 TMSB15A TNFRSF11A TNFSF11 TPCN2 TPPP TRIM51 TSPAN17 TUBA3E TUBB2A TUBB2B TUBB3 TVP23B TYMS UBE4B USP35 UTP14A VHL VPREB1 WDR27 WDR45 WWC3 YAP1 ZC3H18 ZDBF2 ZFP36L1 ZIC3 ZIM2 ZNF41 ZNF565 ZNF703 ZNF709 ZNF735 ZSCAN1 ZXDA ZXDB

Column: Table_5.XLSX-hypo_DMR-symbol
Caption: twins were very similar, only a small percentage of promoter existed difference (348/27967, 1.24%, **Table S5**)  Click here for additional data file
Genes (312): ABCD1 ABLIM1 ABR ACACB ACSL4 ACTL7B ACTN4 ACTR3 ADGRG2 AGR3 ANKRD11 ANO8 AP1M1 AP2A2 AP5B1 APOB AR ARFGEF1 ARHGAP27 ARHGAP31 ARHGAP6 ARSG ATXN10 AZU1 BCAP31 BCAS4 BCDIN3D BCL11B BCL2L10 BCL3 BCOR BEX4 BICC1 BICD2 BMF BORCS5 BRCC3 BRMS1L C1QTNF8 C2CD4C CABP7 CACNA1D CACNB4 CASK CATSPERQ CBX4 CCDC12 CCDC120 CCM2L CD180 CD9 CD99L2 CDH23 CDK11B CDKL5 CEBPA CEBPE CFAP161 CFAP46 CFD CHD1 CHRNE CHSY1 CLDN15 CLIC4 CLN8 COL18A1 COQ2 CRYGN CYB561A3 CYB5B CYBC1 CYTH1 DAGLB DCAF12L1 DCAF12L2 DCSTAMP DIP2A DIRAS3 DLG3 DRD4 DTX1 DUSP9 EGFL7 EGFR EGLN3 EIF3C ELMO1 EMD ENGASE EOLA1 EPHA8 ERG EVI5L FAM228A FAM3A FBLN5 FBXW5 FGD1 FIG4 FLT4 FMOD FMR1 FOXD4L1 FOXI2 FOXK1 FOXO3 FRG2B GALNT2 GATA3 GDI1 GGA3 GLUD2 GMEB2 GNA12 GNAS GNAT1 GNLY GPR101 GPR143 GPR160 GPR50 GPRASP3 GRIA3 GSE1 HOXA1 HRK HS6ST2 HUWE1 IFITM10 IKZF3 IL13RA1 IL17D IMPA2 INSIG1 INTS1 INTS3 INTS6L IQGAP2 IRX4 KBTBD11 KCNG2 KCNK9 KCNQ2 KDM8 KIDINS220 KIF5B KLHDC4 KLHL15 LAMP2 LDOC1 LIMD1 LINGO3 LONRF3 LPGAT1 LRCH3 LRCOL1 LRRN4CL LUC7L MAGEB10 MAGEE1 MAGIX MAMLD1 MAN2A2 MAP3K1 MAP7D3 MBNL2 MBP MED13L MED24 METTL22 MGAT5 MLLT1 MRPL37 MRPS23 MSH6 MSL3 MUC4 MYOM2 NAGK NCOR2 NDN NDRG1 NDUFS6 NEURL1B NEXMIF NID1 NKX6-2 NLGN2 NOS1 NPM1 ORMDL3 OSBPL5 P4HB PARP12 PAXX PCDH19 PCDHB10 PCDHB11 PCGF3 PCSK1N PDPK1 PECAM1 PEG10 PGAM1 PGAP2 PHF8 PHKB PHOSPHO1 PIGQ PIWIL4 PKP3 PLAGL1 PLGLB2 PLPPR3 PLXNB2 PLXNC1 POP5 PPHLN1 PRKCZ PRPS1 PSMB7 PTPRS PTX4 PXDN RAB35 RAC1 RAI2 RALGDS RAP2C RASA3 RASSF2 RBM38 REXO1 RGMA RPL10 RPS6KA3 RUSF1 S1PR3 SALL3 SBNO2 SDK2 SEC61B SETD1A SIGLEC9 SLC7A10 SMIM10L2A SNU13 SORT1 SOX3 SP6 STK32C STYX SUV39H1 SYF2 SYNE2 TAF1 TAMALIN TBC1D28 TCEAL7 TCF4 TFE3 THOC2 THTPA TLE2 TMEM14C TMEM200C TMPRSS12 TNFAIP2 TNFRSF19 TOP1 TPGS1 TRIM14 TSEN2 TULP2 UACA UBE2A USP34 USP42 UTF1 UTP14A VPS28 VPS54 WDR13 WDR86 WNK1 WNK3 WSCD2 YWHAZ ZBTB17 ZBTB33 ZBTB4 ZBTB7A ZC3H12A ZC3H12B ZC3H18 ZCCHC12 ZDHHC2 ZFP92 ZIC3 ZIM2 ZNF254 ZNF331 ZNF397 ZNF487 ZNF521 ZNF541 ZNF630 ZNF638 ZNF710 ZNF735 ZSCAN5A

Column: Table_5.XLSX-iDMRs_overlapped_with_DMR-symbol
Caption: twins were very similar, only a small percentage of promoter existed difference (348/27967, 1.24%, **Table S5**)  Click here for additional data file
Genes (16): ADISSP CTDP1 DIRAS3 EGLN3 GET1 INPP5F KIF26B NDN NUCLEOLIN PKP3 PRMT2 PRR23C SNU13 VPREB1 ZIM2 ZNF331

Column: Table_5.XLSX-iDMRs_overlapped_with_DMR-Associated_gene_name
Caption: twins were very similar, only a small percentage of promoter existed difference (348/27967, 1.24%, **Table S5**)  Click here for additional data file
Genes (14): DIRAS3 GET1 GNAS INPP5F KCNQ1 KIF26B NDN NPAS3 PEG3 PKP3 PRMT2 PRR23C SNU13 ZNF331

Column: Table_4.XLSX-diff-Gene
Caption: mutations (Table 1). Altogether there were 1,862 potential pathogenic mutations located in 1,381 genes (**Table S4**)  Click here for additional data file
Genes (1335): AASS ABCA6 ABCA8 ABCC1 ABCD3 ABHD12B ABHD17C ABO ACADSB ACOT13 ACSM5 ACTL8 ADAM15 ADAM9 ADAMTS14 ADAMTS17 ADAMTS19 ADAMTS20 ADAMTS7 ADAMTSL1 ADAMTSL3 ADAMTSL4 ADCY3 ADCY9 ADCYAP1R1 ADGRA2 ADGRG1 ADK ADRB1 ADSS1 AFG2B AGA AGAP4 AGR3 AGTPBP1 AGXT AHNAK2 AIFM3 AIG1 AK2 AKAP5 AKNAD1 ALDH1B1 ALDH6A1 ALPG ALPK3 AMBRA1 AMDHD1 ANGPT1 ANKRD13C ANKRD17 ANKRD30A ANKRD30BL ANKRD33 ANKRD36B ANKRD53 ANKRD7 ANKS3 ANO6 ANO7 ANTXR2 ANXA3 AP1G1 APBB1 APOBR AQP7 ARC ARHGAP6 ARHGEF1 ARL11 ARL13B ARL4A ARMH3 ARRDC4 ARSB ASB16 ASB6 ASPDH ASPG ATAD3B ATAD5 ATF6 ATP12A ATP13A2 ATP8B3 ATP9B ATXN1 ATXN2 AVPI1 AXDND1 B3GNT8 BAHCC1 BANF2 BBS4 BCL11B BCL2 BCR BEND7 BHLHE22 BIN1 BIN3 BLTP3A BMP8A BPTF BRCA2 BRCC3 BRD9 BRF1 BRI3BP BRMS1L BRWD3 BTAF1 BZW2 C11orf68 C12orf56 C14orf119 C14orf180 C19orf44 C1QTNF1 C1orf52 C20orf96 C2CD4D C3 C4orf33 C4orf46 C6orf89 C9orf50 CACNA1A CACNA1B CACNA2D3 CALM2 CALML6 CALU CAMK1D CAMK1G CAMK2A CAPN10 CAPN9 CARD14 CARMIL3 CASK CASP7 CASP9 CBLN2 CBX3 CCDC150 CCDC180 CCDC196 CCDC33 CCDC74A CCDC74B CCDC78 CCDC87 CCDC93 CCKAR CCL4L1 CCNI2 CD177 CD19 CD300E CD40 CD79B CD93 CDC27 CDCP2 CDH13 CDH15 CDH16 CDK11A CDK17 CDKL5 CDKN2D CDRT15 CDSN CEACAM20 CELF2 CELF3 CEMIP2 CEP128 CEP290 CFAP221 CFAP263 CFAP36 CGREF1 CHCHD5 CHD2 CHD3 CHERP CHGA CHIA CHM CHMP6 CHPT1 CHRD CHRDL2 CHRM3 CHRNA1 CHRNA7 CHTF18 CIROZ CLCA4 CLCNKB CLDN4 CLEC18A CLEC18B CLINT1 CLIP1 CLIP3 CLMN CMPK2 CNGB1 CNOT1 CNOT2 CNTLN CNTNAP2 CNTNAP3B COL10A1 COL11A2 COL13A1 COL16A1 COL19A1 COL21A1 COL5A3 COMMD10 COMT COPE COQ3 COX10 COX6A2 CPED1 CPNE1 CPNE7 CRB2 CREB3L1 CREBBP CRNKL1 CRTC1 CRYBG2 CSH2 CSMD2 CSN3 CSPG5 CSRNP1 CTAGE4 CTBP2 CTDSP2 CTU2 CUZD1 CWC27 CXCR5 CYBA CYC1 CYP2D6 CYP4A22 CYP4B1 CYP4F2 CYTIP DAAM1 DACT2 DAZL DCAF11 DCHS2 DCP1B DCTPP1 DDN DDR1 DDX11 DDX31 DDX54 DDX60L DEFB105B DENND4B DENND4C DEPDC5 DHRS12 DHRS7 DIAPH2 DISP2 DMBT1 DMXL1 DNAAF2 DNAH7 DNAH9 DNAI3 DNAJC25-GNG10 DNAL1 DNHD1 DNMBP DNMT1 DOC2B DOCK1 DOCK5 DOCK6 DOK7 DPP4 DPY19L2 DRC5 DRC8 DROSHA DSG2 DSPP DTNB DYNC2I2 DYRK2 DZIP1L E2F4 EBF3 EBF4 ECD ECE1 ECEL1 EDARADD EDEM3 EEF2 EFTUD2 EGFR EGR4 EIF4E ELAPOR1 ELFN1 ELFN2 ELL ELL2 EMC3 EML4 EN2 ENAH ENKUR ENTPD1 ENTPD2 ENTREP1 EOGT EP400 EPG5 EPHA7 EPHB4 EPO EPPK1 EPS8 ERAP1 ERCC4 ERICH6 ESF1 ESR1 ESRRA ESYT2 ETV2 EXD3 EXOC7 EYA1 EYA2 EYS EZH2 F2RL3 FAM110B FAM114A1 FAM181A FAM217B FAM221B FAM43A FAM86B2 FAM8A1 FAM91A1 FANK1 FAT1 FBH1 FBN3 FBRSL1 FBXO39 FBXW10B FBXW7 FCGBP FCGR2B FCGRT FFAR3 FGFBP2 FGFBP3 FGFR4 FGFRL1 FIBIN FLG FLNC FLRT1 FLRT3 FMN2 FN1 FOXD4L1 FOXJ3 FOXRED1 FPGS FRAT1 FRG1 FRG2B FRG2C FRMD1 FRMPD4 FSCN3 FSIP1 FUBP1 FUS FUT9 FUZ FXR1 FYB2 GAB2 GABPB1 GABRA5 GAD2 GAK GAL3ST2 GANC GARIN1A GART GCNT1 GCOM1 GCSH GGN GGPS1 GGT1 GIGYF1 GIGYF2 GIMAP7 GLI4 GLRA2 GLRA3 GLTPD2 GNPDA1 GOLGA8B GORASP1 GP1BA GP6 GPC3 GPD2 GPR107 GPR135 GPR137C GPR20 GPR75-ASB3 GPR85 GPRIN2 GRB10 GRIP2 GRK4 GRM1 GRM5 GRM7 GSAP GSG1L GTF2H2 GTPBP8 GUCA2B GUK1 H2AJ H2BC12 HACL2 HAGHL HAL HAP1 HAVCR2 HCFC1 HDGFL3 HEATR5B HEG1 HEPACAM HEXIM1 HHAT HHATL HIVEP3 HK2 HLA-A HLA-B HLA-C HLA-DMA HLA-DPB1 HLA-DQB1 HLA-DQB2 HLA-DRB1 HLA-DRB5 HNRNPCL2 HP1BP3 HRC HRNR HS6ST1 HSD17B14 HSP90AA1 HSPA1B HTR3A HTR5A IBA57 IBTK ICA1 ICA1L ICAM5 IER5 IGDCC4 IGFALS IGFBP7 IGHMBP2 IGSF10 IGSF22 IGSF3 IL10RA IL20RA IL27 IL2RB ILKAP IMMP2L IMPG1 INF2 ING1 INO80C INO80E INSC INTS1 INTS3 IPO8 IQCE IQCN IQSEC3 IRAG1 IRF1 IRF2BPL IRX6 ITGA3 ITGA7 ITGB5 ITPRIPL2 JRKL KALRN KANK3 KATNAL1 KATNB1 KBTBD13 KCNE4 KCNIP3 KCNJ12 KCNJ2 KCNK18 KCNMB3 KCNN3 KCP KCTD11 KCTD7 KDM6B KHDC4 KIAA0753 KIAA1614 KIAA1958 KIF21B KIF26A KIF7 KIFC2 KIR3DL1 KLF2 KLHDC7A KLHDC9 KLHL14 KLHL15 KLHL25 KLHL3 KLK10 KLK8 KLRC3 KMT2C KMT2D KPNA4 KRABD3 KRT20 KRT38 KRT6B KRT6C KRTAP10-10 KRTAP10-2 KRTAP10-6 KRTAP10-7 KRTAP2-3 KRTAP5-4 KRTAP5-5 KRTAP5-7 KRTAP9-6 KYAT1 L3MBTL2 LAMA1 LAMA3 LAMA5 LANCL1 LAPTM5 LATS2 LEF1 LFNG LGALS9C LGI4 LGR4 LHX9 LIAT1 LILRA3 LILRA6 LILRB3 LIN7A LINGO3 LMBRD1 LOC102724971 LOC728392 LPIN3 LRATD1 LRBA LRFN2 LRP1 LRP11 LRP1B LRR1 LRRC10B LRRC37A3 LRRC56 LRRC70 LRRFIP1 LRRK1 LRRN2 LRRN4 LSM7 LSP1 LZTS1 MAB21L4 MACROD2 MADCAM1 MAFF MAMLD1 MAN1B1 MAOA MAP1A MAP2K3 MAP3K1 MAP3K15 MAP4K2 MAP4K5 MAP7D1 MAPKBP1 MARK2 MASP1 MAST4 MCM2 MCMBP MCPH1 MDFIC MECP2 MED31 MEF2B MELTF MEOX2 MEP1B MESP2 METTL14 METTL18 METTL2A MFAP5 MGAM MGAT2 MGRN1 MGST2 MICAL3 MICALL2 MID1 MID1IP1 MIER1 MIMS1 MKLN1 MLLT10 MMEL1 MN1 MNT MOCOS MOV10L1 MPP4 MRC1 MRE11 MRGPRE MRGPRX4 MROH1 MROH6 MRPL9 MRTFA MST1 MT1A MTFMT MTG2 MUC16 MUC19 MUC2 MUC4 MUC6 MUL1 MYADM MYBBP1A MYH14 MYH15 MYH3 MYO15A MYO1C MYO1E MYO5B MYO9B MYOM3 MYT1 NAA20 NAA35 NACAD NADK NADSYN1 NALCN NAV1 NAV2 NAV3 NBPF1 NBPF3 NBPF9 NCAPD2 NCAPH2 NCKAP5L NCOA2 NCOR1 NCOR2 NDUFB5 NDUFS1 NEB NEDD4 NEK5 NEK6 NEO1 NEUROG3 NFATC2 NFKB2 NFKBIL1 NGLY1 NHLH1 NHLH2 NHSL1 NHSL2 NID2 NINL NKAPL NLN NOA1 NOL4 NOL9 NOM1 NOP56 NOS2 NOTCH3 NOTO NOTUM NOVA2 NPAP1 NPAS3 NPC1 NPIPB15 NPW NPY NPY4R NR2C1 NREP NRG1 NRG2 NRXN3 NSMAF NT5C1B NTF4 NUDT22 NUGGC NUMA1 NUMBL NUP85 NUP98 NUS1 NUTM2F NUTM2G OBI1 ODF2 OGFOD1 OGFRL1 OLFML2B OLIG2 OR11H1 OR2A1 OR2T3 OR2T4 OR3A3 OR4F17 OR52E6 OR52J3 OR5H1 OR6F1 OR6P1 OR6S1 OR7D2 OR7G1 OR8U1 OSCAR OTOP3 OVCH1 OXSR1 P3H3 PA2G4 PABPC1 PABPC1L PABPC3 PABPC4L PABPC5 PADI4 PAPSS2 PARP8 PASK PATE1 PATL1 PAWR PAX5 PAXIP1 PBRM1 PBXIP1 PCDH17 PCDH8 PCDHA2 PCDHA8 PCDHB4 PCDHB9 PCDHGA4 PCDHGA5 PCDHGB6 PCGF2 PCLO PCSK5 PDE11A PDE1A PDE1C PDE4DIP PDGFA PDGFRB PDK3 PDP1 PDXDC1 PDZD2 PDZRN3 PELP1 PER1 PER2 PER3 PEX1 PEX7 PGS1 PHETA1 PHF2 PHLDA3 PHLDB3 PITPNM1 PKD1L3 PKD2 PKHD1L1 PLA2G2E PLA2G3 PLA2G4C PLA2G4E PLB1 PLCD1 PLCD3 PLD3 PLEKHA1 PLEKHH2 PLIN4 PLPP7 PLXDC2 PNLDC1 POFUT2 POGZ POLD1 POLR2A POLR2J2 POLR2L POM121 POP4 POTED POTEF POTEM POU3F3 POU6F2 PPIE PPIL2 PPRC1 PRAG1 PRAM1 PRAMEF19 PRAMEF2 PRAMEF22 PRB1 PRB4 PRELID3B PRKACG PRLHR PRM3 PRND PROP1 PRORP PROSER1 PRPF18 PRR21 PRR22 PRRT3 PRSS1 PRSS3 PRSS38 PSMB4 PSMB6 PSMC1 PSORS1C2 PSPH PTAR1 PTGDR2 PTGFRN PTPN22 PTPRQ PTPRS PURA PVRIG PWWP2B PXDN PYGO1 PZP QRICH2 RAB17 RAB20 RAB24 RAB6B RAB6C RABEPK RACGAP1 RAD51B RAD54L2 RAI14 RAMP3 RANBP10 RAP2B RAPGEF2 RAPGEF5 RARS1 RASA4 RASGRF1 RBM23 RBM5 RBMS1 RBMS3 RBMXL2 RCBTB1 RCOR1 RDX RECQL REEP6 REG3A RERE REXO1 REXO4 RFC4 RFPL4A RFX1 RGL4 RGPD3 RGPD8 RGS22 RHBDF2 RHOBTB2 RIC1 RIGI RIT2 RNF135 RNF145 RNF5 ROBO4 RPA4 RPL23A RPS15 RPS29 RPS6KA2 RPS6KA6 RRAS2 RRBP1 RREB1 RRP12 RRP1B RRP36 RSBN1 RSPH6A RSRC1 RTKN2 RUNDC1 RXRG RYR1 RYR2 S100A6 SACK1H SALL1 SAMM50 SANBR SARDH SARM1 SARS2 SBNO2 SCAF1 SCAI SCAP SCARF2 SCGB1C1 SCGN SCN4A SCNN1D SCO2 SCUBE1 SDHA SDK1 SDR39U1 SEC63 SELP SEMA6C SENP7 SESN3 SETX SEZ6L SFPQ SFT2D3 SFTPB SFTPD SGK2 SGPL1 SGSM2 SH3BP1 SH3BP5 SHISA2 SHKBP1 SHLD1 SIGIRR SIGLEC1 SIGLEC10 SIGLEC11 SIGLEC5 SIX5 SKIDA1 SLC13A3 SLC16A1 SLC17A9 SLC22A7 SLC25A15 SLC25A37 SLC25A5 SLC2A13 SLC2A14 SLC2A9 SLC30A8 SLC35E2B SLC35G5 SLC35G6 SLC37A1 SLC38A8 SLC39A4 SLC44A2 SLC47A2 SLC48A1 SLC52A1 SLC6A12 SLC7A8 SLCO2B1 SLITRK1 SMAD7 SMARCA2 SMCO2 SMIM29 SMOC2 SNAP47 SNAP91 SNAPC4 SNED1 SNN SNPH SNRNP40 SNRNP48 SNRPF SNTG1 SNTG2 SNX12 SNX13 SNX16 SNX18 SOAT1 SORBS3 SOS2 SOWAHD SOX12 SP5 SPATA2 SPATA2L SPATA46 SPATS1 SPECC1 SPEF2 SPEG SPEN SPHK1 SPICE1 SPINK6 SPN SPNS3 SPPL2C SPTBN5 SRA1 SRGAP2 SRSF3 SSC5D ST14 ST6GALNAC5 STAP2 STAT4 STAU1 STK11 STK33 STX11 SUDS3 SUN1 SUSD2 SUZ12 SVEP1 SYNC SYNE3 SYT1 SYT5 SYT8 SYTL1 SZRD1 TACC2 TANC1 TAP2 TAS2R19 TAS2R31 TAS2R41 TAS2R43 TAS2R60 TASP1 TAT TBATA TBC1D20 TBC1D26 TBC1D4 TBC1D8 TBXT TCAF2 TCF19 TCF7L1 TCIM TCOF1 TEKT4 TENT5C TFAP2D TFPT TFR2 TGDS TGFB1 TGFBI THADA THSD7A TIA1 TICAM1 TIMCC TJP3 TLCD3B TLE6 TLN2 TLNRD1 TMC1 TMC8 TMCO1 TMEM119 TMEM121B TMEM132D TMEM150B TMEM151B TMEM154 TMEM158 TMEM165 TMEM176B TMEM214 TMEM216 TMEM231 TMEM234 TMEM247 TMEM255B TMEM263 TMEM63A TMPRSS11D TMPRSS13 TMPRSS6 TMPRSS9 TMSB4X TNFRSF1A TNIK TNNI3 TNRC18 TNRC6A TNS1 TNXB TONSL TOP1MT TP53BP1 TPPP TPSAB1 TPSB2 TRA2A TRAPPC8 TRDMT1 TRIM13 TRIM33 TRIM37 TRIM41 TRIM49 TRIM62 TRIO TRMT9B TRPC4 TRPM3 TRPM5 TRPM6 TRPM8 TSBP1 TSFM TSGA10IP TSLIG3B TSPAN10 TSPAN32 TSPEAR TSR3 TTC39C TTLL13 TTLL5 TTN TUBA3E TULP4 TXNRD2 UACA UBA3 UBE3B UBN2 UBP1 UBR5 UBXN11 UBXN6 UCP3 UGDH UGP2 ULK2 ULK4 UMODL1 USP17L2 USP20 USP27X USP34 UVRAG VASP VCF1 VCF2 VPREB1 VPS35 VPS35L VPS50 VSIG10L VSTM2B VWA3B VWF WAS WASHC1 WDFY1 WDFY4 WDR41 WDR87 WDR90 WEE1 WNK1 WT1 XAB2 XCL2 XIRP1 XPO1 XPO5 XRCC1 XRRA1 XXYLT1 YIF1B YIPF2 ZAN ZBTB32 ZBTB34 ZBTB4 ZC3HAV1 ZCCHC14 ZEB2 ZFAT ZFC3H1 ZFHX4 ZFP64 ZFPM1 ZFR2 ZGRF1 ZIC2 ZIC5 ZMYND8 ZNF250 ZNF254 ZNF343 ZNF384 ZNF414 ZNF419 ZNF469 ZNF479 ZNF491 ZNF514 ZNF560 ZNF598 ZNF626 ZNF628 ZNF676 ZNF677 ZNF711 ZNF713 ZNF717 ZNF784 ZNF79 ZNF80 ZNF805 ZNF837 ZNF839 ZNF853 ZSCAN1 ZSWIM1

Column: Table_3.XLSX-工作表1-GENE_SYMBOL; Table_2.XLSX-工作表1-GENE_SYMBOL
Caption: AGTR2 (c.1080C>A), but all the de novo exome variants occur in both MZ twins (**Table S3**)  Click here for additional data file
Genes (932): A2ML1 AAAS ABCB7 ABCC6 ACADS ACAN ACD ACP5 ACSL4 ACTA1 ACTA2 ACTB ACTG1 ACVR1 ACVR2B ADAM10 ADAMTS10 ADAMTS2 ADAMTSL4 ADD3 ADGRG1 ADGRG6 AFG2A AGA AGRN AGTR2 AHI1 AIFM1 AIMP1 AKT1 AKT3 ALDH18A1 ALDH1A2 ALDH3A2 ALG11 ALG13 ALG14 ALG2 ALMS1 ALS2 ALX3 AMER1 ANAPC2 ANKRD11 ANO5 ANTXR1 AP1S2 APC APC2 APTX AR ARFGEF2 ARHGEF6 ARHGEF7 ARID1A ARID1B ARL13B ARVCF ARX ASAH1 ASPN ASXL1 ATL1 ATM ATP6AP2 ATP6V0A2 ATP6V1B2 ATP7A ATP8A2 ATR ATRIP ATRX AUTS2 AXIN1 AXIN2 B3GALNT2 B3GALT6 B3GAT3 B3GLCT B4GALNT1 B4GALT7 B9D1 BAG3 BANF1 BAZ1B BCL9L BCOR BCS1L BDNF BIN1 BMP1 BMP2 BMP7 BMPER BMPR1B BPNT2 BRAF BRCA2 BRF1 BRIP1 CA8 CALM1 CANT1 CASK CAVIN1 CBS CBX2 CC2D2A CCBE1 CCDC22 CCDC8 CCL2 CCN6 CCND2 CD96 CDAN1 CDH11 CDH2 CDKL5 CDKN1C CDON CDT1 CDX1 CELSR1 CENPE CEP120 CEP152 CEP290 CEP41 CFH CHAD CHD2 CHD7 CHL1 CHRM3 CHRNA1 CHRNB1 CHRND CHRNE CHRNG CHST14 CHST3 CLCF1 CLCN7 CLIC2 CLIP2 CLPP CNTNAP2 COL10A1 COL11A1 COL11A2 COL12A1 COL18A1 COL1A1 COL1A2 COL23A1 COL27A1 COL2A1 COL3A1 COL4A1 COL5A1 COL5A2 COL6A1 COL6A2 COL6A3 COL8A1 COL9A1 COL9A2 COL9A3 COLEC11 COLQ COMMD8 COMP COMT COQ2 COQ4 CORIN COX10 COX15 CPAP CPLANE1 CPNE6 CPT2 CREB3L1 CREBBP CRIPTO CRLF1 CRPPA CRTAP CSK CSPP1 CTBP1 CTC1 CTDP1 CTNNB1 CTNND2 CTSC CTSK CUL7 CYB5R3 CYP26A1 CYP26B1 CYP4F12 DACT1 DAG1 DCAF17 DCHS1 DCX DDHD1 DDR2 DDX3X DDX59 DHCR7 DIS3L2 DISP1 DKC1 DKK1 DLG3 DLL1 DLL3 DLX3 DLX5 DMD DMPK DNA2 DNM1 DNM2 DNMT3A DNMT3B DOK7 DPAGT1 DPM2 DPP6 DSE DSPP DTD1 DUOX1 DVL1 DVL2 DVL3 DYM DYNC2H1 DYNC2I1 DYNC2I2 EBP ECEL1 EDNRB EFNB1 EFNB2 EGR2 EHMT1 ELN ELP1 EMD EMX2 ENPP1 EOMES EP300 EPHA1 ERCC1 ERCC2 ERCC4 ERCC5 ERCC6 ERLIN2 ESR1 ESR2 EXT1 EXT2 EYA1 EZH2 FA2H FAM111B FANCA FANCB FANCC FANCD2 FANCE FANCF FANCG FANCI FANCL FANCM FAT4 FBLN5 FBN1 FBN2 FBXL4 FGD1 FGD4 FGF10 FGF23 FGF3 FGF8 FGF9 FGFR1 FGFR2 FGFR3 FH FHL1 FKBP10 FKBP14 FKRP FKTN FLII FLNA FLNB FLVCR1 FMR1 FN1 FOXC1 FOXC2 FOXF1 FOXG1 FOXH1 FOXL1 FOXRED1 FTSJ1 FUCA1 FUZ FXN GAA GABRD GAD1 GALNS GAN GAS1 GATA3 GATA4 GATA6 GBA2 GCH1 GDAP1 GDF1 GDF11 GDF3 GDF5 GDF6 GDI1 GEMIN2 GFAP GFPT1 GJB1 GJC2 GK GLB1 GLI2 GLI3 GMPPB GNAI3 GNAO1 GNAQ GNE GNPAT GNPTAB GNPTG GORAB GOSR2 GP1BB GPC3 GPC4 GPER1 GRIN2B GSK3B GTF2I GTF2IRD1 GUSB HAPLN1 HARS2 HAS2 HCFC1 HCN1 HDAC8 HES7 HGSNAT HHAT HIRA HK1 HMGA2 HMGB3 HNF1B HOOK1 HOXA10 HOXA11 HOXA13 HOXA9 HOXB4 HOXC4 HOXC8 HOXC9 HOXD13 HOXD9 HPGD HRAS HSD17B4 HSPB8 HSPG2 HYAL1 HYCC1 IARS2 IDH1 IDH2 IDUA IER3IP1 IFITM5 IFT140 IFT172 IFT80 IGBP1 IGF1 IGF2 IGHMBP2 IHH IKBKG IL17RA IL1RAPL1 IL6 IMPG2 INPP5E INPPL1 IQSEC2 IRF6 ITGA7 ITGAV ITGB3 JAG1 JUN KANK1 KANSL1 KAT6B KCNA4 KCNAB2 KCNB1 KCNH1 KCNJ2 KCNJ5 KCNJ6 KCNQ2 KCTD7 KDM6A KIAA0586 KIF22 KIF5A KIF7 KIFBP KL KLHL41 KLLN KMT2D KRAS L1CAM LAMA2 LAMB2 LAMC1 LAMC3 LARGE1 LARP7 LARS2 LBX1 LEF1 LEMD3 LETM1 LFNG LHX1 LHX3 LIFR LIG4 LIMK1 LMNA LMNB2 LMX1A LMX1B LONP1 LRP2 LRP4 LRP5 LRP6 LTBP2 LTBP3 LTBP4 LZTR1 MAGT1 MAMLD1 MAN2B1 MAP2K1 MAP2K2 MAPT MARS2 MATN1 MBTPS2 MDFI MECP2 MED12 MED25 MED9 MEF2C MEGF10 MEGF8 MEIS2 MEOX1 MEOX2 MESP2 MFAP5 MFN2 MGA MGAT2 MIB1 MID2 MKKS MKS1 MMP13 MMP14 MMP2 MMP3 MMP9 MNX1 MOGAT2 MOGS MPL MPP3 MPZ MRPL36 MSGN1 MSX1 MSX2 MTHFSD MTM1 MTMR14 MTMR2 MTNR1B MUSK MVK MYBPC1 MYC MYH11 MYH2 MYH3 MYH7 MYL2 MYLK MYO5A MYOD1 NAA10 NALCN NCSTN NDN NDP NDUFA10 NDUFA12 NDUFA2 NDUFA9 NDUFAF2 NDUFAF6 NDUFS3 NDUFS4 NDUFS7 NDUFS8 NEB NECAP1 NEFL NEK1 NELFA NEU1 NF1 NF2 NFIX NHP2 NIN NIPBL NKD1 NKX2-5 NKX3-2 NLK NODAL NOG NOP10 NOTCH1 NOTCH2 NOTCH3 NPHP1 NPR2 NPR3 NPRL2 NRARP NRAS NRXN1 NSD1 NSD2 NSDHL NSUN2 NTNG1 NTNG2 OBSL1 OCRL OFD1 ORC1 P3H1 P4HB PAFAH1B1 PAK3 PALB2 PAPSS2 PARN PAX1 PAX3 PAX4 PAX6 PAX7 PAX9 PCDH19 PCNT PCSK5 PCYT1A PDE4D PDE6D PDGFRB PEX7 PGM3 PHF6 PHF8 PHGDH PIEZO2 PIGA PIGQ PIGT PIK3CA PIK3R2 PIK3R5 PITX2 PKD1 PLCB1 PLEKHG5 PLK4 PLOD1 PLOD2 PLOD3 PML PMP22 PMPCA PNKP POFUT1 POLD1 POLG2 POMGNT1 POMK POMT1 POMT2 POR PORCN PPIB PQBP1 PRDM16 PRDM5 PRDX6 PRKAR1A PRKG1 PRPS1 PRX PSAT1 PSEN1 PTCH1 PTCH2 PTCHD1 PTDSS1 PTEN PTH PTH1R PTN PTPN11 PUF60 PUS1 PXMP2 PYCR1 RAB18 RAB23 RAB33B RAB39B RAB3GAP1 RAB3GAP2 RAB7A RAD51C RAF1 RAI1 RAPSN RARG RASA2 RBBP8 RBCK1 RBM28 RBM8A RBPJ RECQL4 RELN RERE RET RFC2 RGMA RIN2 RIPPLY1 RIPPLY2 RIT1 RNF125 RNF31 ROBO3 ROR2 RORA RPGRIP1L RPL11 RPL38 RPS6KA3 RTEL1 RUNX2 RXRB RXYLT1 RYR1 SACS SALL4 SBDS SBF1 SBF2 SCN2A SCN4A SCN8A SDHA SDHB SDHC SDHD SEC23A SEC24D SELENON SEMA3E SEMA5A SEPSECS SERPINA1 SERPINA2 SERPINF1 SERPINH1 SETBP1 SETD2 SETD5 SETX SF3B4 SFRP1 SFRP2 SGCA SGCB SGCG SH2B1 SH3D19 SH3PXD2B SH3TC2 SHH SHOX SIK1 SIL1 SIM2 SIX3 SKI SLC12A6 SLC13A5 SLC16A2 SLC25A22 SLC25A23 SLC25A46 SLC26A2 SLC2A10 SLC35A3 SLC39A13 SLC52A2 SLC52A3 SLC6A1 SLCO2A1 SLCO5A1 SLX4 SMAD3 SMAD4 SMARCA2 SMARCA4 SMARCB1 SMARCE1 SMC1A SMS SNAP29 SNRPB SNRPN SNX14 SOS1 SOS2 SOX11 SOX2 SOX3 SOX9 SP5 SP7 SPARC SPART SPEG SPG7 SPRTN SPTAN1 SPTLC2 SRPX2 ST3GAL3 ST3GAL5 STAC3 STAT3 STXBP1 SUCLA2 SUFU SULF1 SURF1 SYCN SYP TAPBP TBC1D20 TBL2 TBX1 TBX15 TBX18 TBX2 TBX22 TBX3 TBX4 TBX5 TBX6 TBXAS1 TBXT TCAP TCF12 TCF15 TCOF1 TCTN1 TCTN2 TCTN3 TERT TGDS TGFA TGFB1 TGFB2 TGFB3 TGFBR1 TGFBR2 TGIF1 TIMP2 TINF2 TLK1 TLK2 TMCO1 TMEM138 TMEM165 TMEM216 TMEM231 TMEM237 TMEM38B TMEM67 TNFRSF11B TNNI2 TNNT3 TNXB TOR1A TPM2 TPM3 TRAPPC11 TRAPPC2 TRMT10A TRPS1 TRPV4 TSPAN7 TTC21B TTI2 TTN TTPA TUBA1A TUBA8 TUBB2B TUBB3 TUBGCP4 TUBGCP6 TWIST1 TWSG1 UBA1 UBA2 UBE2T UBE3A UFD1 UFSP2 UNCX UPB1 UPF3B USB1 USP9X VANGL1 VANGL2 VCP VDAC1 VDR VLDLR VPS13B VPS53 WASHC5 WDR19 WDR35 WDR62 WDR81 WNT1 WNT10B WNT3 WNT3A WNT4 WNT5A WNT7A WRAP53 WT1 WWOX XPA XYLT1 YARS2 ZBTB20 ZC4H2 ZDHHC9 ZFP36L1 ZFPM2 ZIC1 ZIC2 ZIC3 ZMPSTE24 ZNF41 ZNF423 ZNF469 ZNF674 ZNF711 ZNF81

Column: fbioe-07-00364.nxml--Name_of_DMRs
Genes (13): CASK EMD ESR1 FMR1 GDI1 GPC3 MAP2K2 NDN PAX1 PHF8 RPS6KA3 TUBB2B TUBB3
